Paper: PMC11076851
Source: Rummagene, which extracts columns of genes from supplementary tables. Genes are given as human symbols even where the study used another organism, and not in the table's order.

Column: main.nxml--Gene
Genes (13): ARG1 CAT CD86 GAPDH GPX4 IL10 IL4 IL6 MRC1 NOS2 PRDX6 SOD1 TNF
